Gene lists read by software from the paper's tables and supplementary files (Rummagene). Names were converted to human gene symbols, whatever the organism studied; row order is not kept.

Genes (9): ACTA2, CLDN5, COL1A1, COL1A2, COL3A1, DCN, FN1, PECAM1, VWF
Column: DataSheet1.pdf-2-Expression_Level

Paper: PMC11543424
